Paper: PMC12830798
Gene lists read by software from the paper's tables and supplementary files (Rummagene). Names were converted to human gene symbols, whatever the organism studied; row order is not kept.

Column: 41598_2025_33082_MOESM2_ESM.xlsx-RefGeneList-Gene
Genes (212): ABCB1, ADGRA2, ADGRG4, AFDN, ALB, APC, ARHGEF28, ARID1A, ATM, ATP2B3, ATR, ATRX, AXIN1, AXL, BCL11A, BCL11B, BCL6, BCOR, BLM, BRAF, BRCA1, BRCA2, BRD4, CACNA1D, CAD, CAMTA1, CARD11, CARM1, CASR, CCNB3, CD19, CD22, CDKN2A, CDKN2C, CHEK1, CIC, CIITA, COL2A1, CPS1, CREBBP, CRLF2, DAXX, DDR2, DICER1, DIS3L2, DKK2, DNMT3B, DROSHA, EGFR, EGR1, EP400, EPAS1, EPHA3, EPHA5, EPHA7, ERCC4, ERG, EZH2, FANCD2, FANCM, FAT1, FAT4, FGFR3, FLT1, FLT3, GABRA6, GLI1, GRIN2A, GRM3, HIRA, HNF1B, IDH1, IGF1R, IKZF1, IKZF3, INHBA, INPP5D, IRF4, IRS1, IRS4, JAK2, KCNJ5, KDM2B, KDM5A, KDM5C, KDM6A, KDR, KEL, KIAA1549, KIT, KMT2A, KMT2B, KMT2C, KMT2D, KSR2, LRP1B, LRRK2, LZTR1, MAP3K1, MAP3K21, MAP3K7, MDC1, MECOM, MED12, MET, MGAM, MIB1, MKI67, MSH6, MST1R, MTOR, MYH11, MYH9, NCOA2, NCOR1, NEGR1, NF1, NFATC2, NFIB, NIN, NOD1, NOTCH2, NOTCH3, NOTCH4, NRG1, NTRK3, NUMA1, ONECUT2, PAX3, PCLO, PDCD11, PDE4DIP, PDGFRA, PDGFRB, PGR, PIK3C2B, PIK3C2G, PIK3CA, PIK3CB, PIK3CG, PIK3R1, PIK3R2, PLCG1, PLCG2, POLQ, PRCC, PREX2, PRKCB, PRKDC, PRPF8, PTCH1, PTEN, PTPN11, PTPN14, PTPRB, PTPRC, PTPRD, PTPRS, PTPRT, PUM1, QKI, RB1, RELN, RET, RNF213, ROBO1, ROS1, RPL5, RPTOR, RXRA, SALL4, SAMD9, SAMD9L, SERPINB3, SERPINB4, SETBP1, SETD2, SLIT2, SLIT3, SMARCA2, SMARCA4, SMC1A, SMC3, SMG1, SOS1, SOX9, SPEN, STAG2, SZT2, TAF1, TCF12, TEK, TENT5C, TERT, TET1, TFE3, TLL2, TNFRSF11A, TONSL, TP53, TP63, TPR, TRRAP, TUSC3, UBR5, UPF1, USP6, VAV1, WDR90, YY1AP1, ZFHX3, ZNF292

Column: 41598_2025_33082_MOESM2_ESM.xlsx-GSCvariants-Unnamed_1; 41598_2025_33082_MOESM2_ESM.xlsx-ActionableGenes-Unnamed_0
Genes (22): ATRX, EGFR, FAT4, GRIN2A, IDH1, KDR, KEL, KMT2C, LRP1B, NF1, PCLO, PDGFRA, PIK3CA, PIK3CG, PIK3R1, PTEN, RB1, RELN, SETD2, SLIT3, STAG2, TP53

Column: 41598_2025_33082_MOESM6_ESM.xlsx-Sheet1-Unnamed_5
Genes (13): MT-ATP6, MT-ATP8, MT-CO1, MT-CO2, MT-CO3, MT-CYB, MT-ND1, MT-ND2, MT-ND3, MT-ND4, MT-ND4L, MT-ND5, MT-ND6
